Paper: PMC4792868
Gene lists read by software from the paper's tables and supplementary files (Rummagene). Names were converted to human gene symbols, whatever the organism studied; row order is not kept.

Column: fnhum-10-00109.nxml--Control_participants
Caption: **B**  Demographic information for control participants including age, gender, and handednessIDC1C2C3C4C5C6C7C8C9C10MeanStandard deviationC11C12C13C14C15C16C17C18Total meanTotal standard deviation
Genes (12): BBS9, C12orf57, C2, C3, C4A, C5, C6, C7, C9, ID1, PLAC8, SUPT20H
